Paper: PMC6653217
Gene lists read by software from the paper's tables and supplementary files (Rummagene). Names were converted to human gene symbols, whatever the organism studied; row order is not kept.

Column: JCMM-23-5415-s004.xlsx-network-TFs
Caption: here because of the limited space. The downstream target genes were shown in Table **S6**  Click here for additional data file
Genes (49): ARID3A, ARID5B, BHLHE41, BMAL1, CEBPB, CEBPG, CREB3L1, CREB5, E2F8, ETS1, ETV3, FOXA2, FOXO4, FOXP1, FOXQ1, GATA6, GTF2I, HSF1, IRF1, ITGB2, KLF13, KLF7, LEF1, LMO4, MEF2A, MESP1, MYBL1, MYBL2, MYEF2, NFE2L2, NFKB1, NFKB2, NR2F2, NR3C1, NR3C2, PBX1, POU2F2, SMAD4, SP3, SP4, SPDEF, TFAP2C, ZBTB18, ZBTB33, ZBTB7A, ZBTB7B, ZEB1, ZFX, ZIC2

Column: JCMM-23-5415-s004.xlsx-network-Target_Genes
Caption: here because of the limited space. The downstream target genes were shown in Table **S6**  Click here for additional data file
Genes (276): ABCA1, ABHD6, ADAM10, ADARB1, AHCYL2, ALS2, AMPH, ANK2, ANXA2, APBA2, ARHGAP19, ARID5B, ARNT2, ARPIN-AP3S2, ATP6V0A1, B4GALT2, BDNF, BHLHE41, BMAL1, BMPR2, BOC, BTBD1, BTG3, BTN3A3, C11orf68, CAD, CADM1, CAMK2G, CASP2, CAST, CCDC15, CCL20, CDC25B, CDKN1A, CEBPB, CELSR1, CHCHD3, CIZ1, CLHC1, COL13A1, COL4A1, COMMD10, CPVL, CREB3L1, CREB5, CSF3, CSGALNACT2, CSPG4, CTIF, CXCL3, CYBRD1, DCLK1, DGAT2, DHTKD1, DNAJC1, DNER, DOCK10, DOCK4, DOCK6, DPYSL2, DTNA, DUSP10, DYNC1H1, E2F8, EHBP1, ELOVL7, ENPP1, EPN2, EPS8, ETS1, ETV3, EZR, F2RL1, FAM13A, FAM221A, FBLN1, FCHO1, FKBP5, FLNB, FLRT2, FOXA2, FOXP1, FOXQ1, FRAS1, FYN, G6PD, GAB2, GALNT18, GALNT9, GATA6, GCH1, GTF2I, H2BC12, HDAC9, HIVEP3, HPCAL1, HSPBP1, HTR7, HYCC1, IGF2BP3, IGFBP7, IL1R1, IL24, IL4R, INPP4A, INSYN2B, IPMK, IRF1, ITGB2, ITPR1, JHY, KAZN, KCNAB2, KLF11, KLF13, KLHL29, KRT18, KRT8, LEF1, LGMN, LIFR, LONRF3, LRP11, LRRC28, MAD1L1, MALL, MAP3K7CL, MAP7D3, MATN2, MCC, MCOLN2, MED24, MEF2A, MESP1, MID1IP1, MITF, MPP4, MSI2, MTMR12, MYBL1, MYBL2, MYO1D, NAGS, NDUFA8, NEDD9, NEK7, NFE2L2, NFKB1, NFKB2, NIBAN1, NIBAN2, NINJ2, NR2F2, NR3C1, NR3C2, NRBF2, NTM, NUP188, OGDH, OSBP2, OSBPL1A, PAG1, PAK2, PBX1, PCBP3, PCTP, PDE2A, PDE4D, PDE8A, PFKFB3, PHACTR1, PHIP, PIK3CD, PIK3R1, PIM2, PLA2G4A, PLCB1, PLEKHA2, PLEKHA7, PMF1, POU2F2, PPP2R2C, PRKCH, PRSS12, PTPRJ, PTPRN2, PTPRS, PXDN, RAP1GAP2, RBM19, RBM47, RCSD1, RGL1, RGL3, RNASET2, RNF38, ROBO1, ROR1, RP2, RPIA, RPS6KA2, RUFY1, SACS, SAMD12, SASH1, SATB1, SATB2, SBNO2, SCAMP5, SCD, SCG5, SEMA3C, SERPINB1, SERPINE2, SGK1, SH3BP5, SH3KBP1, SH3RF3, SHH, SHROOM2, SHROOM3, SLC2A1, SLC35F3, SLC4A7, SLC67A1, SLFN5, SMAD4, SMAD7, SNTB1, SOCS2, SORCS2, SP3, SPATS2L, SPDEF, SPOCK1, SRGAP1, ST3GAL4, STK32C, STYXL1, SUSD3, SYNE1, TAOK3, TGFBR2, TIAM1, TJP2, TLE1, TMEM255B, TMEM51, TNC, TPX2, TRAF1, TRAPPC8, TRIM24, TSPAN14, TTBK2, UACA, UGCG, UNC45A, UNG, USPL1, UST, UTP25, VOPP1, WASF3, WDR72, ZBTB18, ZBTB33, ZBTB7A, ZBTB7B, ZC3H12A, ZEB1, ZFX, ZIC2, ZNF415, ZNF438, ZNF462

Column: JCMM-23-5415-s002.docx-1-Gene
Caption: a size of 200‐500 bp fragments. The sheared chromatin was immunoprecipitated using antibodies (Table **S1**)  Click here for additional data file
Genes (19): ADM, AKAP12, CHSY1, CLMP, DMKN, FOXA2, GALNT6, GAPDH, IL1B, KHDRBS3, LEF1, LMO4, MEF2A, NOTCH1, SMAD2, SMAD3, SMAD4, STRAP, TGFB2
